Paper: PMC3137845
Gene lists read by software from the paper's tables and supplementary files (Rummagene). Names were converted to human gene symbols, whatever the organism studied; row order is not kept.

Column: ECAM2011-952031.nxml--Target
Genes (6): LPL, SLC2A4, KLK15, PPARA, FAS, UCP3
